Paper: PMC8718804
Gene lists read by software from the paper's tables and supplementary files (Rummagene). Names were converted to human gene symbols, whatever the organism studied; row order is not kept.

Column: fcell-09-738786.nxml--Gene_symbol
Caption: blue light (480 ± 30 nm) on PC3 cell motility is biphasic (Figure 2, **Table 2**)  Primers for RT-qPCR used in this study. RG: reference genePRDX1CCSDUSP1GPX1NQO1PRDX2SOD3GAPDH (RG)HPRT1 (RG)TUBA1A (RG)PPIA (RG)TBP (RG)
Genes (7): CCS NQO1 GPX1 DUSP1 PRDX1 SOD3 PRDX2
